Source: Rummagene, which extracts columns of genes from supplementary tables. Genes are given as human symbols even where the study used another organism, and not in the table's order.

Genes (22): VIM, MMP7, CD44, MMP9, TWIST1, MMP2, GAPDH, AREG, TGFB1, IL6, CD24, ZEB2, SNAI1, SPINT2, MMP1, CCL5, MMP11, ZEB1, FOSL2, LOX, SNAI2, FOSL1
Column: pone.0285707.s005.docx-0-Gene
Caption: **S1 Table**  List of qRT-PCR primers.List of qRT-PCR primers.(DOCX)  Click here for additional data file

Paper: PMC10187930
